Paper: PMC11982234
Source: Rummagene, which extracts columns of genes from supplementary tables. Genes are given as human symbols even where the study used another organism, and not in the table's order.

Column: 41467_2025_58680_MOESM1_ESM.pdf-8-residues; 41467_2025_58680_MOESM1_ESM.pdf-14-peptide
Genes (5): C2, C7, CD1A, CD4, KRT1
